Source: Rummagene, which extracts columns of genes from supplementary tables. Genes are given as human symbols even where the study used another organism, and not in the table's order.

Genes (10): C5, C12orf57, SUPT20H, C4A, C6, PLAC8, C3, C9, C2, C7
Column: polymers-17-02350.nxml-Table_1-Samples; polymers-17-02350.nxml-Table_2-Samples

Genes (8): C6, C5, C7, PLAC8, C4A, SUPT20H, C2, C3
Column: polymers-17-02350.nxml-Table_5-Sample

Paper: PMC12431299
